Paper: PMC7524551
Source: Rummagene, which extracts columns of genes from supplementary tables. Genes are given as human symbols even where the study used another organism, and not in the table's order.

Column: elife-55305-supp1.xlsx-SuppTable1-Participants-RPL_group_codes
Caption: 34.66 ± 4.24, and then assigned matched pairs based on uRPL availability per experiment (**Supplementary file 1**)  Participants.A table of all uRPL and Control women who participated in the project, including their age, number of pregnancies, number of repeated pregnancy losses (if any) and number of living children
Genes (27): RPL10, RPL11, RPL12, RPL13, RPL14, RPL15, RPL17, RPL18, RPL19, RPL21, RPL22, RPL23, RPL24, RPL26, RPL27, RPL28, RPL29, RPL30, RPL31, RPL32, RPL34, RPL35, RPL36, RPL37, RPL38, RPL39, UBA52

Column: elife-55305-fig4-data1.xlsx-Fig_4a-RPL_group; elife-55305-fig4-data1.xlsx-Fig_4c-RPL_group
Caption: (volumes). Bulbs sorted by match of uRPL and control participants (see main text and **Figure 4—source data 1**)  All olfactory bulb volumes and sulci depth
Genes (15): RPL12, RPL13, RPL17, RPL19, RPL24, RPL26, RPL27, RPL28, RPL30, RPL32, RPL34, RPL35, RPL36, RPL37, UBA52

Column: elife-55305-fig4-data1.xlsx-Fig_4e-RPL_group
Caption: (volumes). Bulbs sorted by match of uRPL and control participants (see main text and **Figure 4—source data 1**)  All olfactory bulb volumes and sulci depth
Genes (14): RPL12, RPL13, RPL17, RPL19, RPL24, RPL26, RPL27, RPL28, RPL30, RPL32, RPL35, RPL36, RPL37, UBA52

Column: elife-55305-supp2.xlsx-SuppTable2-RPL_group; elife-55305-fig1-data1.xlsx-Fig_1b-RPL_group
Caption: were right or wrong. Each triangle combination was presented either four or six times (**Supplementary file 2**)  Spouse identification results.An extended table for ‘Figure 1—source data 1' containing the success rates at the spouse identification task, with the first two trials, first four trials, and all trials per participant
Genes (22): RPL10, RPL11, RPL12, RPL13, RPL14, RPL15, RPL18, RPL19, RPL21, RPL22, RPL23, RPL24, RPL26, RPL28, RPL29, RPL30, RPL31, RPL32, RPL35, RPL37, RPL39, UBA52

Column: elife-55305-fig3-data1.xlsx-Fig_3a-RPL_group
Caption: All perceptual ratings of blank, non-spouse, and spouse
Genes (13): RPL12, RPL13, RPL19, RPL21, RPL24, RPL26, RPL28, RPL30, RPL32, RPL35, RPL37, RPL39, UBA52

Column: elife-55305-fig2-data1.xlsx-Fig_2a-RPL_group
Caption: participants based on their age and number of children (see Figure 1—source data 1, **Figure 2—source data 1**)  All odourant identification, discrimination, and detection values, including composite score
Genes (25): RPL10, RPL11, RPL12, RPL13, RPL14, RPL15, RPL17, RPL18, RPL19, RPL21, RPL22, RPL23, RPL24, RPL26, RPL27, RPL28, RPL29, RPL30, RPL31, RPL32, RPL35, RPL36, RPL37, RPL38, RPL39

Column: elife-55305-fig2-data1.xlsx-Fig_2b-RPL_group
Genes (25): RPL10, RPL11, RPL12, RPL13, RPL14, RPL15, RPL17, RPL18, RPL19, RPL21, RPL22, RPL23, RPL24, RPL26, RPL28, RPL29, RPL30, RPL31, RPL32, RPL35, RPL36, RPL37, RPL38, RPL39, UBA52

Column: elife-55305-fig2-data1.xlsx-Fig_2c-RPL_group
Genes (11): RPL10, RPL11, RPL14, RPL15, RPL18, RPL22, RPL31, RPL35, RPL37, RPL38, UBA52

Column: elife-55305-fig2-data1.xlsx-Fig_2d-RPL_group
Genes (26): RPL10, RPL11, RPL12, RPL13, RPL14, RPL15, RPL17, RPL18, RPL19, RPL21, RPL22, RPL23, RPL24, RPL26, RPL27, RPL28, RPL29, RPL30, RPL31, RPL32, RPL35, RPL36, RPL37, RPL38, RPL39, UBA52

Column: elife-55305-fig5-data1.xlsx-Fig_5a-RPL_group; elife-55305-fig5-data1.xlsx-Fig_5b-RPL_group
Caption: Parameter estimates for body-odor and blank
Genes (16): RPL12, RPL13, RPL17, RPL19, RPL21, RPL24, RPL26, RPL27, RPL28, RPL30, RPL32, RPL35, RPL36, RPL38, RPL39, UBA52
